Gene lists read by software from the paper's tables and supplementary files (Rummagene). Names were converted to human gene symbols, whatever the organism studied; row order is not kept.

Genes (471): ABCC8, ABCD1, ABHD14A-ACY1, ABHD16A, ABTB3, ACAD9, ACTR5, ADAM12, ADD1, ADGRL2, ADGRV1, ADH1B, ADM, ADORA1, AGO1, AK5, ALDH3B2, AMPD2, ANGPTL4, ANK2, AP1B1, AP3M2, AP5S1, APP, AR, ARHGAP1, ARHGAP23, ARHGAP33, ARHGEF7, ARHGEF9, ARID2, ASAH1, ASH1L, ATAD3B, ATF3, ATXN7, AZGP1, B3GALNT2, B3GNT3, B9D1, BCL2L1, BCL2L13, BCL6B, BIVM, BLTP2, BMP1, BRCA1, BRD10, BRPF3, BRSK2, BRWD1, BTBD9, BTF3L4, C12orf75, C1QTNF3, C1orf115, C3orf18, C3orf38, C3orf62, C9orf40, CACNA1B, CACNA1C, CAMSAP1, CAPS, CASK, CBX4, CCDC127, CCDC178, CCSER1, CD160, CD9, CDC25B, CDC42BPA, CDK16, CENPO, CEP57, CERK, CFAP107, CFAP44, CFAP52, CFAP91, CHRD, CHRDL1, CHST12, CLDN8, CLEC16A, CLEC18C, CNOT12, CNTN2, CNTN6, COBLL1, COL11A2, COLEC11, COMT, COPS7B, COQ8B, CORO1C, COX18, CPEB1, CPSF7, CSMD2, CTDSP2, CTIF, CTNNB1, CTNND1, CTSB, CUL3, CUL9, CX3CR1, CYP11B1, CYP2R1, DAB2IP, DACH2, DCTN4, DCUN1D1, DDX39B, DEPDC5, DGKD, DGUOK, DHCR24, DHX35, DIXDC1, DLG4, DNAAF9, DNAH5, DNAJA2, DNAJA4, DNAJB1, DNAJC16, DNMT1, DOCK7, DOK1, DRICH1, DSG1, DTNB, DUS4L-BCAP29, DZIP1, EARS2, ECI2, EFCAB13, EFNA4, EFNA5, EIF2S1, EIF3E, ELAPOR1, ELAPOR2, ELK1, EML2, ENSA, ERBB4, ERBIN, ESR2, ESRP2, ESRRG, EXOC6B, EZR, F8, FAM124A, FAM153A, FAM228A, FBXO24, FBXO36, FCGR3B, FCRL3, FGFR1, FGGY, FPGS, FRMD5, FRMPD3, FTO, FUT9, G3BP2, GATA5, GATAD2A, GBA1, GBF1, GGCT, GGT6, GGTA1, GIGYF1, GJC1, GLE1, GLIPR2, GLT1D1, GMEB2, GMPPA, GOSR2, GPATCH11, GPBP1, GPRC5A, GRB10, GRM4, GSE1, GUCY1A2, HACD4, HARS2, HDAC6, HERC6, HLA-DPB1, HLTF, HOGA1, HRH1, HSF4, IBTK, ICMT, IFI27, IFNLR1, ILRUN, INTU, IQCH, IQSEC2, ISY1, ITGA11, ITGB1, ITIH2, ITPRID2, JAM3, JMJD4, KAT6B, KCNA1, KCNAB2, KCNC1, KCNV1, KIAA1671, KIF13A, KIF5C, KITLG, KLHL3, KLHL36, KRT82, LANCL2, LCAT, LEMD2, LIG1, LIMS2, LOC112694756, LPIN2, LPL, LRATD1, LRRC51, LRSAM1, LSM3, LUZP4, LYRM7, LZTS2, MAFG, MAGEA2, MAGEA4, MAP2K7, MAP3K1, MAPK10, MAPKAP1, MAPRE2, MAZ, MBP, MCM8, MECR, MEIOC, MFN2, MFSD8, MGLL, MID1IP1, MKRN2, MOB3C, MOK, MPHOSPH9, MTMR2, MTO1, MYO6, MYSM1, N4BP2L1, NABP1, NAV2, NBN, NDST3, NDUFB5, NFAT5, NFKBIA, NKIRAS2, NME6, NOS1AP, NOTCH2, NPHP4, NR3C2, NRG3, NTM, NUDT3, NWD1, OR14J1, OR6P1, OR7D4, OSBP2, OSBPL3, PACSIN1, PARP14, PATJ, PAX6, PCLO, PDPN, PDPR, PEAK1, PEX5, PFAS, PHACTR4, PHF1, PHGDH, PHKB, PHKG2, PIGS, PITHD1, PITPNM3, PKNOX2, PLXNC1, PMF1-BGLAP, POC1A, POLD1, POLH, POLR1D, POMT1, POT1, POU2F1, PPIL2, PPP1R12C, PPP1R16B, PRDM15, PREPL, PRKACA, PRLR, PROM2, PROX1, PRR5, PRUNE1, PSRC1, PTCH1, PTGES, PTGES2, PTGR3, PTP4A3, PTPRT, RAB14, RAB1B, RAB3GAP2, RALGAPA1, RCOR3, RDX, RELA, RELL2, RET, RETREG3, RIN3, RMDN2, RMP64, RNF34, ROM1, RPA2, RPL23A, RPRML, S100A14, SACM1L, SAMD11, SCARB2, SCN1A, SCN7A, SCUBE3, SEPTIN3, SEZ6, SGIP1, SHANK3, SHMT2, SLC25A45, SLC29A1, SLC31A2, SLC35A3, SLC38A12, SLC5A11, SLC7A8, SLC8A3, SLCO1A2, SLFN12L, SOCS4, SOWAHC, SPATA17, SPECC1L, SPRED1, SPRY3, SRC, SRSF7, ST6GAL2, ST6GALNAC1, STK10, STK24, STRA6, SYBU, SYNCRIP, SYT2, TASOR, TBK1, TERT, TFEB, TGFBR1, THNSL2, THUMPD2, TLE2, TMEM102, TMEM164, TMEM167B, TMEM222, TMEM62, TMOD1, TMUB2, TNXB, TOMM40, TOX4, TPPP2, TPT1, TRA2A, TRAK1, TRIM14, TRMT6, TSC1, TSPAN14, TTC14, TTC31, TTC7B, TXNDC15, UBE2F, UBE2QL1, UBE2V1, UBE2W, UBR2, UBXN10, UEVLD, UGP2, UQCRC2, URGCP-MRPS24, USP15, USP28, UTP25, VCPKMT, VMP1, VPS11, VSTM4, WDR36, WDR7, WIZ, WRN, XPO1, XRCC3, ZMYND12, ZNF107, ZNF136, ZNF333, ZNF345, ZNF480, ZNF490, ZNF525, ZNF544, ZNF558, ZNF652, ZNF688, ZNF705A, ZNF709, ZNF714, ZNF726, ZNF730, ZNF76, ZNF768, ZNF84, ZNF846, ZSCAN22, ZSCAN31
Column: Table_5.xlsx-H_vs_N-Table_S5_Using_miRanda_and_TargetScan_softwares_to_predicte_tsRNA_potential_targets
Caption: group of H vs. N or L vs. N, respectively ( Figure 3H ; **Supplementary Table S5**)  Click here for additional data file

Genes (471): ABCC8, ABCD1, ABHD14A-ACY1, ABHD16A, ABTB3, ACAD9, ACTR5, ADAM12, ADD1, ADGRL2, ADGRV1, ADH1B, ADM, ADORA1, AGO1, AK5, ALDH3B2, AMPD2, ANGPTL4, ANK2, AP1B1, AP3M2, AP5S1, APP, AR, ARHGAP1, ARHGAP23, ARHGAP33, ARHGEF7, ARHGEF9, ARID2, ASAH1, ASH1L, ATAD3B, ATF3, ATXN7, AZGP1, B3GALNT2, B3GNT3, B9D1, BCL2L1, BCL2L13, BCL6B, BIVM, BLTP2, BMP1, BRCA1, BRD10, BRPF3, BRSK2, BRWD1, BTBD9, BTF3L4, C12orf75, C1QTNF3, C1orf115, C3orf18, C3orf38, C3orf62, C9orf40, CACNA1B, CACNA1C, CAMSAP1, CAPS, CASK, CBX4, CCDC127, CCDC178, CCSER1, CD160, CD9, CDC25B, CDC42BPA, CDK16, CENPO, CEP57, CERK, CFAP107, CFAP44, CFAP52, CFAP91, CHN2, CHRD, CHRDL1, CHST12, CLDN8, CLEC16A, CLEC18C, CNOT12, CNTN2, CNTN6, COBLL1, COL11A2, COLEC11, COMT, COPS7B, COQ8B, CORO1C, COX18, CPEB1, CPSF7, CSMD2, CTDSP2, CTIF, CTNNB1, CTNND1, CTSB, CUL3, CUL9, CX3CR1, CYP11B1, CYP2R1, DAB2IP, DACH2, DCTN4, DCUN1D1, DDX39B, DEPDC5, DGKD, DGUOK, DHCR24, DHX35, DIXDC1, DLG4, DNAAF9, DNAH5, DNAJA2, DNAJA4, DNAJB1, DNAJC16, DNMT1, DOCK7, DOK1, DRICH1, DSG1, DTNB, DUS4L-BCAP29, DZIP1, EARS2, ECI2, EFCAB13, EFNA4, EFNA5, EIF2S1, EIF3E, ELAPOR1, ELAPOR2, ELK1, EML2, ENSA, ERBB4, ERBIN, ESR2, ESRP2, ESRRG, EXOC6B, EZR, F8, FAM124A, FAM153A, FAM228A, FBXO24, FBXO36, FCGR3B, FCRL3, FGFR1, FGGY, FPGS, FRMD5, FRMPD3, FTO, FUT9, G3BP2, GATA5, GATAD2A, GBA1, GBF1, GGCT, GGT6, GGTA1, GIGYF1, GJC1, GLE1, GLIPR2, GLT1D1, GMEB2, GMPPA, GOSR2, GPATCH11, GPBP1, GPRC5A, GRB10, GRM4, GSE1, GUCY1A2, HACD4, HARS2, HDAC6, HERC6, HLA-DPB1, HLTF, HOGA1, HRH1, HSF4, IBTK, ICMT, IFI27, IFNLR1, ILRUN, INTU, IQCH, IQSEC2, ISY1, ITGA11, ITGB1, ITIH2, ITPRID2, JAM3, JMJD4, KAT6B, KCNA1, KCNAB2, KCNC1, KCNV1, KIAA1671, KIF13A, KIF5C, KITLG, KLHL3, KLHL36, KRT82, LANCL2, LCAT, LEMD2, LIG1, LIMS2, LPIN2, LPL, LRATD1, LRSAM1, LRTOMT, LSM3, LUZP4, LYRM7, LZTS2, MAFG, MAGEA2, MAGEA4, MAP2K7, MAP3K1, MAPK10, MAPKAP1, MAPRE2, MAZ, MBP, MCM8, MECR, MEIOC, MFN2, MFSD8, MGLL, MID1IP1, MKRN2, MOB3C, MOK, MPHOSPH9, MTMR2, MTO1, MYO6, MYSM1, N4BP2L1, NABP1, NAV2, NBN, NDST3, NDUFB5, NFAT5, NFKBIA, NKIRAS2, NME6, NOS1AP, NOTCH2, NPHP4, NR3C2, NRG3, NTM, NUDT3, NWD1, OR14J1, OR6P1, OR7D4, OSBP2, OSBPL3, PACSIN1, PARP14, PATJ, PAX6, PCLO, PDPN, PDPR, PEAK1, PEX5, PFAS, PHACTR4, PHF1, PHGDH, PHKB, PHKG2, PIGS, PITHD1, PITPNM3, PKNOX2, PLXNC1, PMF1-BGLAP, POC1A, POLD1, POLH, POLR1D, POMT1, POT1, POU2F1, PPIL2, PPP1R12C, PPP1R16B, PRDM15, PREPL, PRKACA, PRLR, PROM2, PROX1, PRR5, PRUNE1, PSRC1, PTCH1, PTGES, PTGES2, PTGR3, PTP4A3, PTPRT, RAB14, RAB1B, RAB3GAP2, RALGAPA1, RCOR3, RDX, RELA, RELL2, RET, RETREG3, RIN3, RMDN2, RMP64, RNF34, ROM1, RPA2, RPL23A, RPRML, S100A14, SACM1L, SAMD11, SCARB2, SCN1A, SCN7A, SCUBE3, SEPTIN3, SEZ6, SGIP1, SHANK3, SHMT2, SLC25A45, SLC29A1, SLC31A2, SLC35A3, SLC38A12, SLC5A11, SLC7A8, SLC8A3, SLCO1A2, SLFN12L, SOCS4, SOWAHC, SPATA17, SPECC1L, SPRED1, SPRY3, SRC, SRSF7, ST6GAL2, ST6GALNAC1, STK10, STK24, STRA6, SYBU, SYNCRIP, SYT2, TASOR, TBK1, TERT, TFEB, TGFBR1, THNSL2, THUMPD2, TLE2, TMEM102, TMEM164, TMEM167B, TMEM222, TMEM62, TMOD1, TMUB2, TNXB, TOMM40, TOX4, TPPP2, TPT1, TRA2A, TRAK1, TRIM14, TRMT6, TSC1, TSPAN14, TTC14, TTC31, TTC7B, TXNDC15, UBE2F, UBE2QL1, UBE2V1, UBE2W, UBR2, UBXN10, UEVLD, UGP2, UQCRC2, URGCP-MRPS24, USP15, USP28, UTP25, VCPKMT, VMP1, VPS11, VSTM4, WDR36, WDR7, WIZ, WRN, XPO1, XRCC3, ZMYND12, ZNF107, ZNF136, ZNF333, ZNF345, ZNF480, ZNF490, ZNF525, ZNF544, ZNF558, ZNF652, ZNF688, ZNF705A, ZNF709, ZNF714, ZNF726, ZNF730, ZNF76, ZNF768, ZNF84, ZNF846, ZSCAN22, ZSCAN31
Column: Table_5.xlsx-H_vs_N-Unnamed_26
Caption: group of H vs. N or L vs. N, respectively ( Figure 3H ; **Supplementary Table S5**)  Click here for additional data file

Genes (239): ABCD1, ABHD16A, ABTB3, ACAD9, ADD1, ADH1B, ADM, ADORA1, AGO1, AK5, ANGPTL4, AP1B1, AP3M2, AP5S1, APP, ARHGAP23, ARHGAP33, ARHGEF7, ARHGEF9, ARID2, ASAH1, ASH1L, ATAD3B, ATF3, AZGP1, B3GALNT2, BCL6B, BIVM, BMP1, BRCA1, BTBD9, C3orf18, C3orf38, CACNA1B, CACNA1C, CCDC127, CCDC178, CCSER1, CD160, CENPO, CEP57, CERK, CFAP52, CHRD, CHRDL1, CHST12, CLDN8, CLEC16A, CLEC18C, CNNM2, CNOT12, COPS7B, CORO1C, CPEB1, CPSF7, CTNND1, CTSB, CUL3, CYP11B1, DAB2IP, DCTN4, DDX39B, DEPDC5, DHCR24, DHX35, DLG4, DNAH5, DOCK7, DOK1, DRICH1, DSG1, DUS4L-BCAP29, EARS2, EFCAB13, EFNA4, EIF3E, ELAPOR1, ELAPOR2, ERBB4, ERBIN, ESR2, EZR, FAM124A, FAM228A, FBXO24, GATAD2A, GBF1, GGTA1, GJC1, GLI2, GLIPR2, GMEB2, GMPPA, GPATCH11, GPBP1, HACD4, HARS2, HDAC6, HERC6, HLTF, HSF4, ICMT, IFNLR1, IQSEC2, ISY1, ITPRID2, JAM3, JMJD4, KCNC1, KLHL36, KRT82, LCAT, LIG1, LPIN2, LPL, LRRC51, LRSAM1, LTBP4, MAFG, MAP2K7, MAP3K1, MARCHF10, MBP, MFN2, MGLL, MID1IP1, MOB3C, MOK, MYO6, MYSM1, NAV2, NFKBIA, NKIRAS2, NME6, NPHP4, NRG3, NWD1, OR7D4, OSBP2, PACSIN1, PARP14, PCLO, PDPR, PEAK1, PHACTR4, PHF1, PHGDH, PHKB, PIGS, PIK3R2, PITPNM3, PMF1-BGLAP, POLD1, POLH, POMT1, PPIL2, PPP1R12C, PRDM15, PRKACA, PROX1, PSEN2, PSRC1, PTCH1, PTP4A3, RAB14, RAB1B, RELA, RNF34, ROM1, RPA2, RPL23A, RPRML, RTL9, SACM1L, SCARB2, SCN1A, SEZ6, SHANK3, SLC25A45, SLC7A8, SLC8A3, SOCS4, SOWAHC, SPECC1L, SPRED1, SRC, SRSF7, ST6GAL2, STK24, SYBU, SYNCRIP, SYT2, TBK1, TGFBR1, THNSL2, TLE2, TMEM164, TMEM167B, TMEM222, TMEM62, TMOD1, TMUB2, TOMM40, TOX4, TPPP2, TPT1, TRA2A, TRIM14, TSPAN14, TTC7B, TXNDC15, UBE2F, UBE2QL1, UBE2V1, UBE2W, UBR2, UEVLD, URGCP-MRPS24, UTP25, VCPKMT, VENTX, VMP1, VPS11, VSTM4, WDR36, WDR7, WIZ, WRN, ZNF333, ZNF490, ZNF652, ZNF688, ZNF705A, ZNF726, ZNF76, ZNF768, ZNF84, ZNF846, ZSCAN22
Column: Table_5.xlsx-L_vs_N-Table_S5_Using_miRanda_and_TargetScan_softwares_to_predicte_tsRNA_potential_targets
Caption: group of H vs. N or L vs. N, respectively ( Figure 3H ; **Supplementary Table S5**)  Click here for additional data file

Genes (239): ABCD1, ABHD16A, ABTB3, ACAD9, ADD1, ADH1B, ADM, ADORA1, AGO1, AK5, ANGPTL4, AP1B1, AP3M2, AP5S1, APP, ARHGAP23, ARHGAP33, ARHGEF7, ARHGEF9, ARID2, ASAH1, ASH1L, ATAD3B, ATF3, AZGP1, B3GALNT2, BCL6B, BIVM, BMP1, BRCA1, BTBD9, C3orf18, C3orf38, CACNA1B, CACNA1C, CCDC127, CCDC178, CCSER1, CD160, CENPO, CEP57, CERK, CFAP52, CHRD, CHRDL1, CHST12, CLDN8, CLEC16A, CLEC18C, CNNM2, CNOT12, COPS7B, CORO1C, CPEB1, CPSF7, CTNND1, CTSB, CUL3, CYP11B1, DAB2IP, DCTN4, DDX39B, DEPDC5, DHCR24, DHX35, DLG4, DNAH5, DOCK7, DOK1, DRICH1, DSG1, DUS4L-BCAP29, EARS2, EFCAB13, EFNA4, EIF3E, ELAPOR1, ELAPOR2, ERBB4, ERBIN, ESR2, EZR, FAM124A, FAM228A, FBXO24, GATAD2A, GBF1, GGTA1, GJC1, GLI2, GLIPR2, GMEB2, GMPPA, GPATCH11, GPBP1, HACD4, HARS2, HDAC6, HERC6, HLTF, HSF4, ICMT, IFNLR1, IQSEC2, ISY1, ITPRID2, JAM3, JMJD4, KCNC1, KLHL36, KRT82, LCAT, LIG1, LPIN2, LPL, LRSAM1, LRTOMT, LTBP4, MAFG, MAP2K7, MAP3K1, MARCHF10, MBP, MFN2, MGLL, MID1IP1, MOB3C, MOK, MYO6, MYSM1, NAV2, NFKBIA, NKIRAS2, NME6, NPHP4, NRG3, NWD1, OR7D4, OSBP2, PACSIN1, PARP14, PCLO, PDPR, PEAK1, PHACTR4, PHF1, PHGDH, PHKB, PIGS, PIK3R2, PITPNM3, PMF1-BGLAP, POLD1, POLH, POMT1, PPIL2, PPP1R12C, PRDM15, PRKACA, PROX1, PSEN2, PSRC1, PTCH1, PTP4A3, RAB14, RAB1B, RELA, RNF34, ROM1, RPA2, RPL23A, RPRML, RTL9, SACM1L, SCARB2, SCN1A, SEZ6, SHANK3, SLC25A45, SLC7A8, SLC8A3, SOCS4, SOWAHC, SPECC1L, SPRED1, SRC, SRSF7, ST6GAL2, STK24, SYBU, SYNCRIP, SYT2, TBK1, TGFBR1, THNSL2, TLE2, TMEM164, TMEM167B, TMEM222, TMEM62, TMOD1, TMUB2, TOMM40, TOX4, TPPP2, TPT1, TRA2A, TRIM14, TSPAN14, TTC7B, TXNDC15, UBE2F, UBE2QL1, UBE2V1, UBE2W, UBR2, UEVLD, URGCP-MRPS24, UTP25, VCPKMT, VENTX, VMP1, VPS11, VSTM4, WDR36, WDR7, WIZ, WRN, ZNF333, ZNF490, ZNF652, ZNF688, ZNF705A, ZNF726, ZNF76, ZNF768, ZNF84, ZNF846, ZSCAN22
Column: Table_5.xlsx-L_vs_N-Unnamed_26
Caption: group of H vs. N or L vs. N, respectively ( Figure 3H ; **Supplementary Table S5**)  Click here for additional data file

Paper: PMC9301338
